Paper: PMC7441151
Gene lists read by software from the paper's tables and supplementary files (Rummagene). Names were converted to human gene symbols, whatever the organism studied; row order is not kept.

Column: 41419_2020_2893_MOESM3_ESM.docx-0-Gene_ID
Caption: Supplementary Table S2
Genes (14): SLC39A6 ADGRV1 PCSK7 GOLM2 GAA CPD ATF6 JPT1 TFRC CNNM2 MAN2A2 FAM234B LAMB2 HS6ST2

Column: 41419_2020_2893_MOESM4_ESM.docx-0-Gene_ID
Caption: Supplementary Table S3
Genes (28): TFRC HSPD1 NAGLU PRAME GAA ATP6AP1 HS6ST2 SORT1 CFI MRC2 FMOD GOLM2 CNNM2 LUM SLC39A6 GNS KIRREL1 GDF15 LAMB2 SLC3A2 ATF6 ADAM17 GOLM1 EXTL3 CPD PCSK7 SLC1A5 NPTX2
